Paper: PMC4055138
Gene lists read by software from the paper's tables and supplementary files (Rummagene). Names were converted to human gene symbols, whatever the organism studied; row order is not kept.

Column: scrt437.nxml--Unnamed_1
Caption: were selected to identify predicted miRNA target mRNAs by using the online tool, DIANA-microT **3**  Computational target gene predictionsTarget geneSOX5DUSP10NR4A3FOXN3EIF4G3
Genes (5): SOX5, DUSP10, EIF4G3, FOXN3, NR4A3
